Paper: PMC12322072
Gene lists read by software from the paper's tables and supplementary files (Rummagene). Names were converted to human gene symbols, whatever the organism studied; row order is not kept.

Column: 41598_2025_Article_11944.nxml-Table_5-Gene_name
Genes (28): BST2, CASP10, CCL14, CFB, CR1, FCGR1A, FN1, IFI16, IFI27, IFI35, IFIH1, IFIT1, IFIT2, IFITM1, IFNG, IL1RAP, IRF7, ISG15, ISG20, KLRC2, MX1, NT5E, OAS3, RIGI, STAT2, TGFB2, TIGIT, TNFRSF8
